Source: Rummagene, which extracts columns of genes from supplementary tables. Genes are given as human symbols even where the study used another organism, and not in the table's order.

Genes (13): C1S CALD1 CREM FABP4 HLA-A HSPA1A HSPE1 LUM MT2A RBP1 SPARCL1 SPOCK3 TGIF2-RAB5IF
Column: 41467_2025_58699_MOESM1_ESM.pdf-12-Unnamed_0

Genes (13): APOD BRME1 C1S DCN DNAJB9 IGFBP7 MGP MIF S100A6 SLC25A6 SPARCL1 TGIF2-RAB5IF TIMP1
Column: 41467_2025_58699_MOESM1_ESM.pdf-12-Unnamed_1

Genes (14): ATP6V0C CD99 CPE DEFA1 EIF4A1 HLA-A HSPA1A LGALS1 LUM MT2A PYDC2 SERPING1 SPOCK3 THBS1
Column: 41467_2025_58699_MOESM1_ESM.pdf-12-Unnamed_2

Genes (14): ATP6V0C C1R CD99 COL6A2 EIF4A1 HLA-A HNRNPA0 HSPA1A LUM PAGE4 RYR2 SERPINA3 SERPINF1 SERPING1
Column: 41467_2025_58699_MOESM1_ESM.pdf-12-TOP_15

Paper: PMC12003772
